Gene lists read by software from the paper's tables and supplementary files (Rummagene). Names were converted to human gene symbols, whatever the organism studied; row order is not kept.

Genes (345): A2M, ABCC8, ACTA2, ADAMTS1, ADCY4, ADGRF5, ADGRL4, AEBP1, AGR2, AGR3, AIF1, AKAP7, ALB, ALKAL2, ALOX5AP, AMBP, AMY2A, AMY2B, ANTXR1, ANXA1, APOD, APOLD1, AQP1, ASPN, BEX1, BGN, BIK, C11orf96, C19orf33, C1QA, C1QB, C1QC, C1R, C1S, C1orf162, CA2, CALCRL, CAMK2N1, CAPN8, CAVIN2, CCDC80, CD14, CD163, CD19, CD2, CD320, CD34, CD37, CD3D, CD3E, CD52, CD53, CD68, CD7, CD79A, CD79B, CD86, CD93, CDH11, CDH5, CEACAM6, CEL, CELA2A, CELA2B, CELA3A, CELA3B, CFTR, CHGA, CHGB, CITED4, CLDN10, CLDN18, CLDN3, CLDN4, CLDN5, CLEC11A, CLEC14A, CLPS, COL10A1, COL12A1, COL14A1, COL15A1, COL1A1, COL1A2, COL3A1, COL5A1, COL5A2, COL6A1, COL6A2, COL6A3, COL8A1, CORO1A, COX4I2, COXFA4L2, COXFA4L3, CPA1, CPA2, CPB1, CPVL, CRISPLD2, CSF1R, CSRP2, CSTA, CTHRC1, CTRB1, CTRB2, CTRC, CTRL, CTSE, CTSK, CTSS, CUZD1, CYBB, CYP3A5, CYYR1, DCDC2, DCN, DEFB1, DIPK2B, ECSCR, EFEMP1, EGFL7, EMCN, EMILIN1, ENG, EPCAM, ERO1B, ESAM, F2RL3, FAM107A, FAM167B, FAP, FBLN1, FBLN2, FBN1, FCER1G, FCGR2A, FCGR3A, FCRLA, FGF7, FLT1, FN1, FPR1, FRZB, FSTL1, FXYD2, FXYD3, FXYD5, G6PC2, GAD2, GATM, GCNT3, GIMAP4, GIMAP5, GIMAP7, GJA4, GMNN, GP2, GPR183, GPRC5A, GPX2, GPX3, HAVCR2, HEG1, HIGD1B, HLA-DMB, HLA-DQA1, HLA-DQB1, HOMER2, HTRA1, HYAL2, IAPP, ICAM2, IFI30, IFT172, IGFBP5, IGSF6, IL7R, INHBA, IRF8, ISLR, ITGB2, JAM2, KCNJ15, KCNJ16, KCNK1, KDR, KLF5, KLK1, KRT19, KRT7, LAMB3, LAMC2, LAPTM5, LCN2, LEFTY1, LGALS4, LIFR, LIMD2, LIPH, LOXL1, LSR, LST1, LTB, LUM, MAL2, MAP1B, MCAM, MFAP2, MFAP4, MFGE8, MGST1, MLPH, MMP2, MMRN2, MNDA, MS4A1, MS4A4A, MS4A6A, MS4A7, MSLN, MT1E, MT1F, MT1X, MUC1, MXRA8, MYCT1, MYL9, MYLK, NEUROD1, NHERF2, NKX2-2, NOTCH3, NOTCH4, NQO1, OLFML3, PALLD, PCOLCE, PCSK1N, PCSK2, PDGFRA, PDGFRB, PDIA2, PDZK1IP1, PGF, PHLDA1, PHLDA2, PIGR, PIK3R3, PLA2G1B, PLAC9, PLPP1, PLVAP, PNLIP, PNLIPRP1, PODXL, PPP1R14A, PPP1R1B, PRELP, PROX1, PRRX1, PRSS1, PRSS3, PTGDS, PTP4A3, PTPRB, PTPRCAP, PTPRN, RAB11FIP1, RAC2, RAMP2, RAMP3, RARRES2, RBP1, RBP7, RCN3, RGS1, RGS10, RGS5, RNASE1, RNASE6, S100A14, S100P, S1PR1, SCG3, SCG5, SCGN, SCTR, SDCBP2, SEPTIN4, SERINC2, SERPINA5, SERPINF1, SERPINI2, SFN, SFRP2, SFRP4, SFRP5, SFTA2, SHISAL2B, SLC30A8, SLC3A1, SLC44A4, SLC4A4, SLCO2A1, SLPI, SMIM22, SMIM24, SOCS2, SOX18, SPARCL1, SPI1, SPON2, SPRY1, SULF1, SYCN, TAGLN, TCF4, TFF1, TFF2, TFF3, THBD, THBS2, THY1, TIE1, TIMP3, TM4SF1, TMC5, TMEM45A, TMEM88, TMPRSS4, TPM2, TREM2, TSPAN1, TSPAN7, TTR, TYROBP, UGT2A3, VCAN, VPREB3, VSIG2, VSIG4, VTN, VWF, WFDC2
Column: NIHMS1830146-supplement-Supplementary_Table_1.txt--Table
Caption: of cell-type gene markers and cell types for each tumor sample is provided in **Tables S1**

Paper: PMC9410565
